Source: Rummagene, which extracts columns of genes from supplementary tables. Genes are given as human symbols even where the study used another organism, and not in the table's order.

Genes (39): ABO ACKR1 ADCY9 ADGRE1 ADORA2B C6 CD36 CD40LG CFTR CR1 DERL3 G6PD GBP7 GNAS HBB ICAM1 IL10 IL13 IL17RD IL17RE IL1A IL1B IL20RA IL22 IL4 IL4R IRF1 LTA NOD1 NOS2 RTN3 SLC44A4 SPTB TLR1 TLR4 TLR6 TLR9 TNF TRIM5
Column: pone.0036692.s001.xls-Plan1-Unnamed_2
Caption: that defines groups B and non-B (rs8176746). The full list can be found in **Table S1**  List of all polymorphisms genotyped in this study. (XLS)  Click here for additional data file

Paper: PMC3353949
